Paper: PMC6377565
Gene lists read by software from the paper's tables and supplementary files (Rummagene). Names were converted to human gene symbols, whatever the organism studied; row order is not kept.

Column: NIHMS1516425-supplement-Sup_Table_1.xls-new_sheet-Protein_Name
Caption: two nearby evolutionarily conserved lysine residues (K140 and K142) in the Akt1 Linker region (**Table S1**)
Genes (128): A2M, ACOT7, ACTC1, ADGRG7, AKT1, AP2A1, AP4E1, BAZ1B, BDP1, BRCA2, C1orf141, CALM3, CCDC88A, CDK11B, CHMP4A, CIMAP1A, CIP2A, CLPX, CNGB3, COL14A1, DAXX, DDX27, DDX3Y, DNAJC6, EEF1A1, EEF1A2, EFCAB5, EHMT1, EHMT2, ELL2, ENOX2, ENPEP, ESAM, ETFB, EVPL, FAM186A, FASN, FMN2, GPR101, GRIN2A, GRM4, GTF3C1, H3-3B, H3C10, HNRNPU, HSPA1B, HSPA5, HSPA8, INSL6, INSYN2A, ITIH5, KDM8, KIN, KNTC1, KRT16, KRT18, KRT76, L3MBTL2, LMLN, LMNA, LRRC4, LRRK2, MASP2, MCM3AP, MECP2, MTHFD1L, MYH9, MYOM2, NAV2, NCAPG, NDRG1, NEIL3, NRXN3, OR2S2, OR7C1, PAICS, PAK2, PHF19, PIK3CD, PKNOX1, PLA2G6, PLCL1, PPM1J, PRKAG2, PRP4K, PRPF8, PSMD2, PTPN13, RFX7, RIF1, RNASEL, RNF150, SCLT1, SCRN3, SELENOH, SENP7, SETDB1, SIX3, SLC25A4, SLC25A5, SLC3A1, SORD, SPATA31F1, SPEG, STARD7, TACC2, TBC1D4, TDRD3, TFG, TJAP1, TLN1, TMC1, TNIK, TRHDE, TRPM8, TTC13, TTC22, TTLL5, UBA52, UBE2Q1, VCP, VWDE, WDR3, ZNF197, ZNF284, ZNF704, ZNF718, ZNF845
